Paper: PMC4649264
Source: Rummagene, which extracts columns of genes from supplementary tables. Genes are given as human symbols even where the study used another organism, and not in the table's order.

Column: mmc2.xlsx-Sheet1-Name
Caption: were overrepresented in these loci and identified many binding motifs associated with SOX proteins (**Table S1**)  Table S1. Transcription Factor Motif Enrichment in the Set of Loci that Fail to Be Silenced in GNS Cells, but Not NS Cells, in Response to BMP, Related to Figure 6
Genes (34): GATA3 NFE2 SOX21 TP63 NR3C1 EMX2 NFATC1 IRF8 LEF1 SOX15 PDX1 FOXI1 POU6F2 AR NR2E1 LHX6 GATA4 MEOX1 EN2 BARHL2 NR3C2 ZNF232 FOXC2 MSC SOX8 FOXB1 SOX18 SOX14 SOX2 SOX7 SRY PRDM1 PRDM4 SOX9
